Paper: PMC12906182
Gene lists read by software from the paper's tables and supplementary files (Rummagene). Names were converted to human gene symbols, whatever the organism studied; row order is not kept.

Column: main.nxml-Table_1-Gene
Genes (6): ACTA1, MYH6, MYH7, NPPA, NPPB, RPLP0

Column: mmc1.xlsx-Supplementary_Table_3-Unnamed_1
Genes (37): ABHD5, AHSG, ALB, ASDURF, ATG9A, ATIC, CFLAR, CLEC3B, ETFRF1, FBLN5, FETUB, FZD1, GLRX2, GSTM2, HOOK1, IFNGR1, IFRD1, JPH1, KLHL26, KLHL31, LGALSL, LTBP4, MACO1, MDK, MIEF1, NFIB, PPL, PRODH, PSEN1, RABAC1, RUSF1, SAA1, SCAI, SNCA, STAT2, TF, TMT1B

Column: mmc1.xlsx-Supplementary_Table_4-Unnamed_2
Genes (243): A1BG, AACS, AAMDC, ABCB6, ABHD18, ABHD5, ABI3BP, ACTC1, ACTN1, ACTN4, ADAMTSL3, AEBP1, AHSG, AK6, ALAD, ALB, ALDH1A3, ALKBH3, ANKRD2, ANO1, ANPEP, ANTXR1, APOA4, APOM, ARHGAP1, ARL14EP, ART3, ASDURF, ATG9A, ATIC, AUP1, AURKAIP1, BMERB1, BORCS8, C3, C4orf54, C6, C8G, CADM3, CASKIN1, CD163, CD5L, CD63, CDC37L1, CES2, CFLAR, CFP, CHDH, CHI3L1, CHRM2, CKM, CLC, CLEC3B, CLIP1, COL12A1, COL18A1, COL6A1, COL6A2, COL6A3, COLEC11, COMTD1, CP, CPA3, CPM, CRYAB, CSDC2, CTSZ, DDX39A, DPM1, EFEMP1, EFEMP2, EHD3, EPDR1, ETFRF1, F12, FABP6, FBLN1, FBLN5, FETUB, FHL3, FHOD3, FLNC, FRZB, FSCN1, FTH1, FURIN, FZD1, GALK1, GLIPR2, GLRX2, GLUL, GPD1, GPNMB, GSTM2, HAPLN1, HGFAC, HMCN2, HOOK1, HPX, HRG, HSPB7, IFNGR1, IFRD1, IGFALS, IGFBP3, IGLL1, IGLL5, IMPA2, IRS2, ITGA5, IVNS1ABP, JPH1, KHDRBS3, KLHL26, KLHL31, KLKB1, L1CAM, LASP1, LDAF1, LGALSL, LIMCH1, LMCD1, LMNB1, LPA, LRP10, LSS, LTBP3, LTBP4, LYRM9, MASP1, MATN2, MCUR1, MDK, METTL2B, MFAP4, MGMT, MIEF1, MRPL17, MRPL27, MRPL53, MRPL55, MRPS18A, MTFR1, MTIF3, MUSTN1, MYH6, MYL1, MYL6B, MYO1D, NAMPT, NCOA4, NHERF1, NINJ2, NME2, NPC2, OBSL1, OGN, OLFML2A, OLFML3, PBLD, PCOLCE2, PDE5A, PDLIM1, PGAM2, PGLYRP2, PGM5, PGP, PI16, PJA1, PLCE1, PLIN2, PPL, PPP1R14C, PRELP, PRODH, PTEN, PTGDS, PTN, PTTG1IP, QPRT, RAB9A, RABAC1, RBP4, RECK, RNF207, RPL26, SAA1, SAA2, SCAI, SCN2B, SDC2, SELENBP1, SELENOK, SELENOP, SELP, SERPINA4, SERPINA6, SERPIND1, SIAE, SLC1A3, SLC1A5, SLC66A2, SMOC2, SMTNL2, SNCA, SORBS2, SORBS3, SPNS1, STEAP3, STXBP6, SUSD2, SYN1, TAF15, TAGLN3, TCAP, TF, TGFB1I1, TGFBI, THBS3, TMEM177, TMEM201, TMEM223, TMEM47, TMT1B, TNFAIP8, TNNI3K, TNXB, TPM2, TPP1, TRUB1, TTR, TUBB2B, UAP1L1, UBA52, VIM, VSIR, WDR74, ZBTB16, ZEB2, ZNF22, ZNF512B, ZNF622, ZNF787
